Paper: PMC7811140
Gene lists read by software from the paper's tables and supplementary files (Rummagene). Names were converted to human gene symbols, whatever the organism studied; row order is not kept.

Column: mmc2.xlsx-HEK36me3_down_p_0_05-gene
Caption: H3K9me3 and H3K36me3 peaks were profoundly increased by geldanamycin (Figures 5B and 5C and **Table S1**)  Table S1. H3K9me3 and H3K36me3 peaks analyzed by ChIP-seq, Related to Figure 5
Genes (168): ZNF730, FAM151A, KPNB1, NCAPD3, INTS8, KIF15, SLC12A4, VPS35L, CDC25A, ZWINT, MCM5, NFKBIA, PRKACA, WEE1, MCM2, GON7, PNPLA3, SMC3, MCM3, TRA2B, NDC80, CENPI, RNASEH2A, ZBP1, WDR76, ARHGAP11A, MATCAP2, SKIL, SMPD4, ELN, TAF15, KLF2, EPHA2, UBE2T, NCAPG, AURKB, IDI1, ERI2, FBXO5, FLNA, THBS1, KIFC1, CKAP2L, CRYAA, RUFY2, FAM111B, RGS16, SFPQ, CDKN1A, GATM, PGAM5, GADD45B, HMGB3, STX2, BCOR, FANCI, UNG, RBM38, SQLE, PTPRB, PRPS2, AZIN1, SLC35D2, TUBA1B, HJURP, MKI67, SLC12A7, LIF, E2F7, NUSAP1, MXRA5, TMTC4, CLSPN, ETS1, PIM1, RAN, TPM4, TEDC2, HMGB1, ITGA4, LMNB1, SRSF3, SLC33A2, MRPL57, ATAD2, PKM, CIMIP1, FUS, WDR62, FLOT1, DBI, PBK, ARL6IP1, WNT5A, XIRP1, RBL1, CENPU, MELK, ZNF354B, PPIA, STIL, BARD1, KLF10, APRT, PDLIM7, TAGLN2, FIGNL1, MDM2, ICMT, HNRNPA2B1, IL21R, DNA2, HAUS1, RFC2, MYBL2, SCD, HELLS, FEN1, SPATA4, IRX3, CCND1, PKMYT1, PLK4, MCM6, SLC20A1, SPC25, DNMT1, FAM161A, ZNF276, TOP2A, EIF3D, EIF2S3, ARL6IP6, CCNE2, ATP13A2, ETV1, MFAP2, P2RX2, PKD2, GNAS, F13A1, CMC2, MTERF4, SOCS3, HMGB2, IGFBPL1, RTL8C, RAD51, RTKN2, CBX2, MCM10, RFWD3, EXO1, BIRC5, ID3, DHX9, RBFA, FDFT1, DUT, KIAA0319, ZNF217, ACOT11, CENPM, CHAF1A, ARHGEF16, ZNF724, PNN, SKA1

Column: mmc2.xlsx-H3K36me3_up_p_0_05-gene
Caption: H3K9me3 and H3K36me3 peaks were profoundly increased by geldanamycin (Figures 5B and 5C and **Table S1**)  Table S1. H3K9me3 and H3K36me3 peaks analyzed by ChIP-seq, Related to Figure 5
Genes (783): PRKCQ, SESN2, TRIB3, CHRNA6, IMPG1, LRRFIP2, NINJ2, MEP1B, MAPRE1, FBXL17, CDCA7, GAS1, VAMP3, C1orf52, LRRC37A3, PRAF2, DNAAF9, UBALD1, LFNG, KIAA1614, LAPTM5, LCA5, SRC, HSPB8, DBX1, DENND2A, ZNF804A, GALC, GNAL, BCL2L10, STK32B, DOK1, MYOZ2, MICAL2, KCTD19, DNAJB12, BHLHE41, HAAO, KIF17, SNAP23, ARHGAP8, FOXN2, KRTAP2-4, ANK2, BMP4, RNF180, RIPOR2, USP7, TMTC1, ZNF438, ZSCAN18, LIPC, NT5M, ITPR2, MATCAP1, CDC42EP2, ORC5, ETV4, SEMA3E, ADAMTS17, PDLIM1, TRMT61A, MEF2A, HSPB1, BID, SMYD3, PON1, ACTC1, PCDH9, EGFL6, MIS18BP1, ADARB1, SLC1A3, PDE4B, XPNPEP1, STON1-GTF2A1L, ABLIM1, SLC38A1, ADAMTS6, ISYNA1, MYRFL, KATNB1, PVALEF, F3, BTRC, AIG1, SLC1A4, PRSS38, NR2E3, RALGPS1, LMX1B, FAM9B, CYTL1, TTN, LAMA5, ABTB2, PLB1, NFASC, BDKRB2, BAG3, TUT7, SBK2, RYR3, SH3GLB1, LRIG1, JMY, SHANK2, SAMD5, TMEM270, DLG2, RAD51AP2, EZH1, MEOX1, PGLS, PDZRN3, FCN1, NID2, SPSB1, CCNO, MTSS2, TPPP3, RAB40B, EFNA5, ACKR3, DNMT3A, CLCN4, RSU1, SLC9A1, ARHGAP25, CYRIA, FZD2, GXYLT2, EPB41L2, GBE1, LURAP1L, NAT10, AMZ2, POPDC3, PIK3C2G, ENAH, IGFBP3, ATG14, FREM2, PKN2, IGF1R, PHF21B, NINJ1, MAD1L1, TRPM8, TNFSF4, ADGRG6, LHFPL2, SRP54, GNAQ, FGD4, FYN, TRAF3, RCN1, PLXNA2, XXYLT1, GOLGA4, HMOX1, PKDREJ, KLF13, PRTG, KLF4, GADD45G, CNOT4, LIMCH1, RASSF8, AHCY, GADD45A, TIPE1, PBXIP1, SHISA2, DMBT1, PPM1H, MRPL48, C14orf132, AZIN2, DIP2B, ZNF774, ABI3BP, SS18, COL1A2, ZNRF2, UBE2H, NPY, METRNL, ARFGAP2, SPMIP3, KIF26A, CDC42EP4, HMGB2, INO80D, C17orf58, MGLL, P2RY6, LGMN, PEG10, ARHGEF18, TEAD1, SIX2, PBX1, DLX4, EPS15, C10orf67, COL8A1, SERINC5, TLR5, TBL1X, TBX15, CDK5R1, SMAP2, NEDD4, MCRS1, FREY1, SLC2A8, SVIL, PEX14, COL5A1, TMCC2, GPR78, CHKA, DST, LHX2, MZF1, TSHZ3, AP3M2, RAPGEF1, TBPL1, FILIP1L, OLFML3, SLF2, ARPP21, MXI1, EDIL3, LRFN4, DUSP5, CNKSR3, RHOU, GGTLC2, ASB17, DMD, GPM6B, BDH1, C2orf42, H2AC15, ABAT, RBM19, INPP5F, PDE4D, NOS1, DICER1, CEBPD, MYL12B, CASP9, CLDN12, ATP8A2, FAM89A, FOXO6, MDM4, SLC22A16, C1QTNF1, NSMCE3, ADGRL2, HHIPL2, GPC1, LCOR, AGPAT4, UBE2T, KCNK13, PRKCE, SPATA7, CPA4, ELF3, TMX1, DIO2, CDKAL1, RBFOX2, SLC30A1, GSG1L, ERG28, ZNF366, ALX4, TTC39A, QKI, RIMS3, SRPK2, KIF5B, MAFA, CCDC141, NTF3, TLE4, PLXDC1, PTPRD, ALPP, SUSD2, MDH2, FBXO48, LYPLAL1, SMOX, KCTD14, EFHD2, SLC35B1, USP3, RGS3, PRLHR, SMIM18, CCNK, GLCCI1, EMP1, PTGER4, MTCL1, SNAI1, ZNF608, RBKS, EPS8L3, DAB2IP, KDM8, MKNK2, TPST1, ZNF57, CAV3, TSPAN2, SMNDC1, GSR, HOXB7, STOML1, SPSB4, POLL, BICD1, PTHLH, SELENOW, FLT3LG, ANKRD2, SERGEF, ZIK1, STUM, PGBD5, SIM1, SUSD6, HTATIP2, TRAF6, GAB2, PALM2AKAP2, WDR26, CORO1C, COL24A1, RALGDS, TNFRSF13B, CASQ2, SERBP1, BATF3, LYST, PAPPA, RBPJ, PSEN2, KCNQ1, TNIK, ASB7, UTP25, ELFN2, SLC7A1, FANCC, IDNK, AP5S1, ANKRD55, TRAF3IP2, FLNB, COL15A1, ERCC6L2, NPAS3, SPATA12, FJX1, AFAP1L2, SNX29, KIAA1755, CASZ1, NOG, MRPL33, PURG, MLLT1, CABCOCO1, ANKRD33B, SMURF2, CYB5R3, LRRC75A, THAP12, TMEM242, CALM2, TCIM, CDC42EP3, EML6, MAP4K4, KIAA1217, PGM2, FIBCD1, ARHGAP29, PIK3C2B, NDUFV2, MACC1, HYCC1, FBXL19, SDK1, EPHB3, STK10, MYPN, BCL10, DENND2C, CHMP6, ESYT3, COMMD9, HEXIM2, DPF3, FAM222A, STAT5B, SPAG17, DPF1, WNT5B, PAFAH2, KRAS, ATL1, OSBPL3, CTNNBIP1, GDNF, HEXIM1, TACSTD2, PRR5L, SLC25A34, CDRT4, STIM2, SLC15A5, ALK, NENF, BMP10, TOB1, FOXP2, ITGB5, SNX9, HIBADH, AUTS2, NPFF, MYMK, GMCL1, GALNT14, RELL1, CWC22, HHAT, NHLRC3, MSH6, OSBPL6, PURB, ASB4, SLAIN2, SPTB, TRAPPC2B, INPP4A, DYSF, EFNB2, OXSR1, ENTREP2, PCDH7, MTPN, TFPI, AKAP6, SERTAD2, PPCS, TFDP2, LGALS3, SLC45A3, SLFN5, MRAP2, ELF1, TBC1D1, B3GNT5, PHLDB2, ACVR1, CAMTA1, TRIO, EBLN2, QPRT, LAPTM4A, BAIAP2, PRKCA, CDC42BPA, PC, MED9, CHI3L2, PLPPR4, RXRA, ZSCAN4, DNAH14, DEPDC7, SLC2A12, GUCY2C, TMED10, COG2, BAIAP2L1, ABCB5, RTN4, TXK, STXBP6, VWA2, HOXB9, PROM1, MNT, SLC5A3, RHOJ, TGM2, DNAH17, CAMK2B, SERPINB1, TSPAN5, KLHL29, PDIA5, KIAA1549, LDLRAD3, CR2, ADAM19, SLC7A11, RASSF10, ZBTB18, FBRSL1, SPTSSA, PHF19, ANXA4, HOMER1, LRRC17, WDR47, H3-3A, GSN, PKP1, COMT, KSR1, KATNIP, EPHA7, GRAMD1B, COQ8A, IER5L, SORBS1, IGF2BP2, SIPA1L3, PPM1E, SH3BP4, PGCKA1, HIPK3, PKDCC, AAK1, ACVR2A, CLPB, CREM, FAM135B, ASNS, CWC27, FOSL2, CSNK1G3, PDZK1, POLR3B, GNPNAT1, PARP11, EPS15L1, SIRT2, FCN2, STARD13, GCK, USP29, HSD11B2, ZNF280B, HSD3B1, RPA3, TMEM131, TBKBP1, PKD1L1, CHST8, SMIM20, KPNA2, PITPNC1, NLGN1, SRXN1, NRCAM, MYF6, ATL2, KICS2, BACH2, GAA, TACC2, PPP2R5C, CEP44, SASH1, ZFYVE9, NAT14, FGF6, RALY, ST6GALNAC5, AMN1, FER, TMEM178A, CIMIP6, SNX1, JARID2, LTBP2, DNAI7, XDH, PHF21A, FRS2, BNC2, CACNA2D4, CDH5, PTGS1, ERGIC1, RBM20, ATP1A1, PID1, BARHL2, OLFML2A, SMG6, ANGPTL2, CSF2, PSD3, RASGEF1C, PTGFRN, MMP24, MEF2D, KRTAP5-6, RAD51B, HIF1A, PRKAG2, EYA4, CD34, ZNF609, TMEM9, FRK, AEBP2, LRIG3, MTURN, SBF2, CELSR2, FOXN3, FBXW10, WDR18, CUX1, FBXO7, XRN2, LANCL2, MYOCD, NCK2, TMEM38B, TMEM17, CSTPP1, JCAD, ZNF462, CCDC91, FAM170B, DROSHA, FAM174A, SEC61B, CDIP1, ALDH1A3, SGMS1, CUBN, TBC1D24, MYOF, CD9, TUSC3, RDH14, PPM1J, NFIX, CLIC4, ARHGAP27, RIN2, SYT1, ITSN2, ARSJ, ST6GALNAC3, MN1, RPTOR, BIN1, MYO18A, FLRT1, LIF, ZBTB24, TBC1D16, MTMR12, PLEKHM2, DSTYK, SAMD8, DAAM1, PLAGL1, CBFA2T3, GALNT2, P4HA2, AMZ1, RIN3, YES1, ITPKB, PPP2R5A, DEDD2, MACO1, FH, GCNT2, SLC13A4, NFU1, TMEM86A, ASIC1, ACYP2, LRRC43, ADRB1, FOXO4, PTPN14, RCOR1, ZNF235, DOCK9, PPP1R9A, AFG1L, BDNF, SF3B5, HIVEP2, ZFAND6, SMIM14, CD55, SNX33, ARFGEF2, SRGAP1, LARGE1, SYCP3, WSB1, FST, SEMA4F, RBFOX1, OTOS, NRIP1, MB21D2, CNN3, SCCPDH, DNM3, RAB30, TMX3, DDIT4, CTSD, SGPP2, UBE2J1, LBR, PCYT1A, GCOM1, PLAAT5, SLC49A4, TPGS1, CAPN5, HIVEP3, ZFP36L1, APOLD1, DAPK1, ARHGAP42, FRRS1L, EDN2, VSNL1, TSC22D4, SRP9, CERS6, ADM, PCED1B, PPP1R37, ETFBKMT, EPAS1, ARL4C, USP6NL, TRIM47, JUN, CARM1, ITGA1, MEF2C, IGDCC4, RHOB, WNT11, PPP1CB, DKK3, FMNL1, WDR25, PTGER2, INSYN2A, MSTN, ALDH1A2
